Paper: PMC10189495 (part 6 of 11)
Source: Rummagene, which extracts columns of genes from supplementary tables. Genes are given as human symbols even where the study used another organism, and not in the table's order.

Column: mmc10.xlsx-wk3_combined-Gene
Caption: S2 and S7, Data S5 and S6, and Tables S4, S5, S6, S7, S8, **S9**  Table S9. Interactor and non-interactor genes in the 19 individual IP and the 9 combined datasets, related to Figure 2
Genes (1526): AARS1 ABAT ABCA1 ABLIM1 ABLIM2 ABLIM3 ACAA1 ACADM ACAT1 ACAT2 ACIN1 ACLY ACO2 ACOT7 ACP1 ACSL4 ACTA1 ACTB ACTBL2 ACTC1 ACTG1 ACTN1 ACTN4 ACTR10 ACTR1A ACTR2 ACTR3 ACVR1B ACVR2A ADD1 ADD2 ADD3 ADGRL2 ADGRL3 ADH5 AFAP1 AFDN AFG3L2 AGAP1 AGAP3 AHCY AK1 AKAP12 AKAP8L AKAP9 AKR1A1 AKR1B1 AKR1C1 AKR1C2 ALB ALCAM ALDH18A1 ALDH2 ALDH7A1 ALDOA ALK ALYREF ANK2 ANK3 ANKRD28 ANO2 ANP32A ANXA1 ANXA2 ANXA5 AP1M1 AP2A1 AP2A2 AP2B1 AP2M1 AP2S1 AP3B2 AP3D1 AP3M1 AP3S1 APLP1 APLP2 APMAP APP APRT ARCN1 ARF1 ARF3 ARF4 ARF5 ARF6 ARGLU1 ARHGAP21 ARHGDIA ARID3A ARID3B ARL1 ARL14EP ARL6IP1 ARL6IP4 ARL8A ARL8B ARPC1A ARPC2 ARPC3 ARPC4 ARPC5 ARPC5L ARVCF ASF1A ASNS ATAD3A ATAT1 ATF7IP ATIC ATL1 ATP1A1 ATP1A3 ATP1A4 ATP1B1 ATP1B3 ATP2A2 ATP2B1 ATP2B4 ATP2C1 ATP5F1A ATP5F1B ATP5F1C ATP5F1D ATP5ME ATP5MF ATP5MG ATP5PB ATP5PD ATP5PO ATP6AP1 ATP6V0A1 ATP6V0C ATP6V0D1 ATP6V1A ATP6V1B2 ATP6V1C1 ATP6V1D ATP6V1E1 ATP6V1F ATP6V1G1 ATP6V1G2 ATP6V1H ATP8A1 ATP9A ATRX ATXN10 AURKAIP1 BACC1 BAIAP2 BANF1 BASP1 BAZ1B BBX BCAS2 BCAT1 BCLAF1 BCR BRD9 BTBD10 BTBD2 BTF3L4 BTK BTN2A1 BZW1 C11orf98 C19orf53 C1QBP C1orf35 C3 C4A CACNA2D1 CACNB1 CACNB3 CADM1 CADM3 CALM1 CALML5 CALR CALU CAMK2B CAMK2D CAMK2G CAMKV CAMSAP2 CAMSAP3 CAND1 CANX CAP1 CAPRIN1 CAPZA1 CAPZA2 CAPZB CARMIL3 CASK CASP14 CAT CBARP CBX3 CBX5 CCAR2 CCDC124 CCN1 CCNY CCT2 CCT3 CCT4 CCT5 CCT6A CCT7 CCT8 CDC42 CDC42BPB CDC5L CDH2 CDK11B CDK12 CDK5RAP2 CENPV CEP128 CEP131 CEP135 CEP170 CEP250 CEP350 CEP43 CEP57 CEP68 CETN2 CFAP410 CFL1 CFL2 CHAMP1 CHD4 CHD9 CHERP CHMP1A CHMP2A CHMP4B CHMP5 CHTOP CIRBP CKAP4 CKAP5 CKB CKMT1A CLASP1 CLASP2 CLIC1 CLIP1 CLIP2 CLTA CLTB CLTC CMAS CMPK1 CMSS1 CNDP2 CNN3 CNRIP1 CNTFR CNTN1 CNTNAP1 CNTROB COA5 COPA COPB1 COPG1 COPG2 COPS2 COPS6 CORO1A CORO1C CORO2A CORO2B CORO7 COTL1 COX4I1 COX5A COX6C CP CPEB4 CPSF6 CRABP1 CRABP2 CRACD CRBN CRIP2 CRMP1 CROCC CS CSNK1D CSNK1E CSNK1G1 CSNK1G2 CSNK2A1 CSTB CTNNA1 CTNNA2 CTNNB1 CTNNBL1 CTNND1 CTNND2 CTSD CTTN CUTA CWC15 CXXC5 CYB5R3 CYFIP1 CYFIP2 CYLD DAAM1 DAPK1 DARS1 DBN1 DBT DCD DCLK1 DCLK2 DCTN1 DCTN2 DCX DCXR DDAH1 DDAH2 DDB1 DDOST DDT DDX1 DDX17 DDX18 DDX21 DDX39A DDX39B DDX3X DDX3Y DDX41 DDX5 DDX52 DDX56 DECR1 DES DGKI DHRS7 DHX15 DHX9 DLAT DLD DLG5 DLST DMTN DNAJA1 DNAJA2 DNAJC19 DNAJC9 DNM1 DNM1L DNM2 DNM3 DOCK7 DPY30 DPYSL2 DPYSL3 DPYSL4 DPYSL5 DSC1 DSG1 DSP DST DSTN DYNC1H1 DYNC1I2 DYNC1LI1 DYNC1LI2 DYNLL1 DYNLL2 DYNLRB1 DYNLT1 ECH1 ECHS1 EDIL3 EEF1A1 EEF1A2 EEF1B2 EEF1D EEF1G EEF2 EEIG2 EFHD2 EFTUD2 EHD1 EHD3 EIF1AX EIF2S1 EIF2S2 EIF2S3 EIF3D EIF3F EIF4A1 EIF4A2 EIF4A3 EIF5 EIF5A ELAVL1 ELAVL2 ELAVL3 ELAVL4 ELOB ELOC ELOF1 EMD ENAH ENO1 ENO2 EPB41 EPB41L1 EPB41L3 EPB41L4B EPB41L5 EPHA3 EPHA4 EPHA5 EPHA7 EPHB2 EPRS1 ERC1 ERC2 ERCC6 ERH ERI1 ERLIN2 ERP29 ERP44 ESD ETFA EWSR1 EZR FAAP100 FABP5 FADS2 FAHD1 FAM171A2 FAM76B FAM89B FARP1 FARSA FASN FAU FBL FBN2 FBXW11 FCF1 FDPS FGF13 FGFBP3 FH FKBP3 FKBP4 FLG2 FLII FLNA FLNC FLOT1 FLOT2 FMNL2 FMR1 FRG1 FRMD4A FRYL FSCN1 FSD1 FTSJ3 FUBP1 FUS FXR1 FXR2 FYN FYTTD1 G3BP2 GAB2 GABARAPL1 GABARAPL2 GANAB GAP43 GAPDH GAPDHS GDAP1 GDI1 GDI2 GFRA2 GGA3 GIT1 GLB1 GLIPR2 GLO1 GLOD4 GLRX GLUD1 GLUD2 GLYR1 GNA11 GNA12 GNA13 GNAI1 GNAI2 GNAI3 GNAO1 GNAQ GNAS GNAZ GNB1 GNB2 GNG2 GNL2 GNL3 GOLGA3 GOT2 GPATCH1 GPC2 GPHN GPI GPRIN1 GRAMD1A GRB2 GRHPR GRIP1 GRN GSK3B GSTP1 GTF2B GTF2I GTPBP1 GTPBP4 H1-0 H1-10 H1-2 H1-3 H1-4 H1-5 H2AC18 H2AC4 H2AC7 H2AJ H2AX H2AZ1 H2BC11 H2BC12 H2BC15 H2BC3 H3-3A H3-4 H3-7 H3C1 H3C15 H4C1 HACD3 HADHA HADHB HBB HCN2 HCN3 HCN4 HECA HIBCH HINT1 HIP1R HK1 HLA-A HLA-C HMGA1 HMGCS1 HNRNPA0 HNRNPA1 HNRNPA2B1 HNRNPA3 HNRNPAB HNRNPC HNRNPD HNRNPDL HNRNPF HNRNPH1 HNRNPH2 HNRNPH3 HNRNPK HNRNPL HNRNPM HNRNPR HNRNPU HNRNPUL2 HP1BP3 HPX HRAS HSBP1 HSD17B10 HSD17B12 HSD17B4 HSDL1 HSP90AA1 HSP90AB1 HSP90B1 HSPA12A HSPA2 HSPA4 HSPA4L HSPA5 HSPA8 HSPA9 HSPB1 HSPD1 HSPE1 HSPH1 HUWE1 HYOU1 IARS1 ICA1 ICA1L IDH1 IDH2 IFI16 IGF2BP1 IGF2BP2 IGF2BP3 IGFBP5 IGLL5 IL1RAP ILF2 ILF3 IMMT IMPDH2 INA INPP5F INS INTS2 IPO5 IQSEC1 ISL1 ISL2 ISLR2 ITGB1 ITM2B ITM2C JAK1 JAKMIP1 JAKMIP2 JPH1 JPH3 JPT1 JUP KALRN KCTD16 KHDRBS1 KHDRBS3 KHSRP KIAA1549 KIDINS220 KIF21A KIF21B KIF2A KIF5A KIF5C KLC2 KLF12 KLF16 KLHDC10 KPNA2 KPNA3 KPNA5 KPNB1 KPRP KRAS KRT1 KRT10 KRT13 KRT14 KRT16 KRT17 KRT18 KRT19 KRT2 KRT20 KRT222 KRT3 KRT31 KRT34 KRT4 KRT5 KRT6A KRT6B KRT6C KRT77 KRT78 KRT8 KRT85 KRT86 KRT9 KRTAP2-1 KSR2 KTN1 L1CAM LACRT LACTB LAMP1 LARP1 LASP1 LCN1 LDB1 LDHA LDHB LIG3 LIMA1 LIMCH1 LIN28A LIN7A LIX1L LLGL1 LLPH LMNB1 LMNB2 LONP1 LRBA LRPPRC LRRC47 LRRC59 LRRFIP1 LRRFIP2 LRRN3 LRSAM1 LSAMP LSM14B LSM8 LSS LTF LUC7L LUC7L2 LUC7L3 LYAR LYPLA2 LZTS1 MACF1 MACIR MACROH2A1 MACROH2A2 MAGEH1 MAP1A MAP1B MAP1LC3A MAP1LC3B MAP1S MAP2 MAP2K2 MAP3K7 MAP4 MAP4K4 MAP6 MAP7 MAP7D1 MAP9 MAPK8IP2 MAPK8IP3 MAPRE1 MAPRE2 MAPRE3 MAPT MARCKS MARCKSL1 MARK1 MARK2 MARK3 MATN2 MATR3 MAZ MCCC2 MCF2L2 MDH1 MDH2 MDK MECP2 MEF2C MFF MGST3 MIA3 MIB1 MICU1 MICU3 MINAR1 MMS19 MPG MPRIP MRPL14 MRPL15 MRPL16 MRPL22 MRPL30 MRPL33 MRPL34 MRPS11 MRPS12 MRPS15 MSI1 MSI2 MT-CO2 MTCH2 MTCL3 MTFR1L MTPN MTUS2 MTX2 MVP MYCBP2 MYEF2 MYH10 MYH9 MYL12A MYL12B MYL6 MYL6B MYO18A MYO1B MYO1C MYO5A NACA NAGK NAP1L1 NAP1L4 NAPA NAPB NARS1 NASP NAT10 NAV1 NCAM1 NCKAP1 NDRG4 NDUFS7 NECAB2 NEDD4L NEFH NEFL NEFM NEGR1 NES NEUROG2 NGFR NIFK NIPSNAP1 NKAP NKTR NME1 NME1-NME2 NMT1 NNT NOL12 NONO NOP16 NOP56 NOP58 NOVA2 NPDC1 NPEPPS NPM1 NPTN NRAS NRP1 NSDHL NSF NSG1 NSG2 NSUN4 NSUN5 NTRK2 NUCKS1 NUCLEOLIN NUDT21 NUMA1 NUMB NUMBL NUTF2 OAT ODF2 OGA OGDH OLA1 ONECUT3 OPA1 OSBPL6 OSBPL8 OTUB1 OXCT1 P2RX3 P4HB PA2G4 PABPC1 PABPC4 PAFAH1B1 PAFAH1B2 PAFAH1B3 PAICS PAK2 PAK3 PAK5 PALM PALM2AKAP2 PANX1 PAPSS1 PARK7 PARP1 PCBP1 PCBP2 PCDH18 PCDHA11 PCDHA12 PCDHA4 PCDHA6 PCDHB15 PCDHB2 PCDHB5 PCDHGB4 PCDHGB5 PCDHGB6 PCDHGB7 PCDHGC4 PCLO PCM1 PCMT1 PCNA PCNT PDCD6IP PDE4B PDE4DIP PDHA1 PDHB PDIA3 PDIA6 PDZD11 PEBP1 PELP1 PES1 PEX5L PFDN5 PFKM PFN1 PFN2 PGAM1 PGAM5 PGD PGK1 PGLS PGM2L1 PGRMC1 PHB1 PHB2 PHF5A PHF6 PHGDH PI4KA PICK1 PIN1 PIP PIP4K2A PIP4P1 PKM PKP4 PLBD2 PLCB1 PLCB4 PLCD3 PLCXD2 PLD3 PLEC PLEKHA5 PLEKHA6 PLEKHO1 PLPPR3 PLXNA1 PLXNA3 PLXNA4 POM121C PON1 POTEE POTEF PPFIA2 PPFIBP1 PPIA PPIB PPIG PPIP5K1 PPIP5K2 PPP1CA PPP1CB PPP1CC PPP1R12A PPP1R18 PPP1R7 PPP1R9A PPP1R9B PPP2CA PPP2R1A PPP2R2A PRCC PRDX1 PRDX2 PRDX3 PRDX5 PRDX6 PREP PRICKLE2 PRKACA PRKACB PRKAR2A PRKAR2B PRKCE PRKCI PRKDC PRKRA PRMT1 PRMT5 PRP4K PRPF19 PRPF31 PRPF40A PRPF6 PRPF8 PRPH PRSS1 PRSS23 PSAP PSIP1 PSMA2 PSMA7 PSMB6 PSMC1 PSMC2 PSMC3 PSMC4 PSMC5 PSMC6 PSMD11 PSMD12 PSMD13 PSMD14 PSMD2 PSMD3 PSMD6 PSMD7 PSMD8 PSPC1 PTBP2 PTGES3 PTN PTPN1 PTPN13 PTPRF PTPRO PTPRS PUF60 PXDN PYGB PYGM RAB10 RAB11B RAB11FIP2 RAB14 RAB18 RAB1A RAB1B RAB21 RAB2A RAB2B RAB35 RAB39B RAB3A RAB3B RAB3C RAB3D RAB4A RAB5A RAB5B RAB5C RAB6A RAB6B RAB7A RAB8A RABL6 RAC1 RACK1 RAI14 RALA RALY RAN RANBP1 RAP1A RAP1B RAP1GDS1 RAP2C RARS1 RBBP4 RBBP6 RBFA RBFOX2 RBIS RBM14 RBM17 RBM23 RBM25 RBM27 RBM28 RBM39 RBMX RBMXL1 RBP1 RCN1 RCN2 RDX REEP5 RET RFTN1 RHOA RHOB RHOC RHOQ RIMS4 RIOK1 RNPS1 ROBO1 ROBO2 RP9 RPL10 RPL10A RPL11 RPL12 RPL13 RPL13A RPL14 RPL15 RPL17 RPL18 RPL18A RPL19 RPL21 RPL22 RPL23 RPL23A RPL24 RPL26 RPL27 RPL27A RPL28 RPL29 RPL3 RPL30 RPL31 RPL32 RPL34 RPL35 RPL35A RPL36 RPL36A RPL36AL RPL37A RPL38 RPL39 RPL4 RPL5 RPL6 RPL7 RPL7A RPL7L1 RPL8 RPL9 RPLP0 RPLP1 RPLP2 RPN1 RPN2 RPS10 RPS11 RPS12 RPS13 RPS14 RPS15 RPS15A RPS16 RPS17 RPS18 RPS19 RPS2 RPS20 RPS23 RPS24 RPS25 RPS26 RPS27 RPS27A RPS27L RPS28 RPS29 RPS3 RPS3A RPS4X RPS4Y1 RPS5 RPS6 RPS7 RPS8 RPS9 RPSA RPSA2 RRAS2 RRP12 RRS1 RSBN1 RSBN1L RSPO2 RTCB RTN1 RTN3 RTN4 RTRAF RUFY3 RUVBL1 RUVBL2 S100A11 S100A7 S100A8 S100A9 SAFB SAMHD1 SART1 SBSN SCAF1 SCAF4 SCCPDH SCN3A SCN9A SCRN1 SCUBE1 SCUBE3 SCYL2 SDCBP SEC13 SEC16A SEC22B SELENOH SEMA4C SEMG1 SEPTIN3 SEPTIN5 SEPTIN6 SEPTIN7 SERBP1 SERPINB12 SERPINB8 SERPINE2 SERPINH1 SESTD1 SET SETDB1 SETSIP SF3A1 SF3A2 SF3A3 SF3B1 SF3B2 SF3B3 SF3B4 SF3B5 SF3B6 SFPQ SFRP1 SFSWAP SFXN1 SFXN3 SGPL1 SH3BGRL2 SH3BGRL3 SHMT2 SIPA1L2 SIPA1L3 SKP1 SLC25A1 SLC25A11 SLC25A12 SLC25A13 SLC25A22 SLC25A3 SLC25A4 SLC25A5 SLC25A6 SLC2A14 SLC2A3 SLC3A2 SLC43A2 SLC4A8 SLIT1 SLIT2 SLK SLX9 SMARCA4 SMARCA5 SMNDC1 SMOC2 SNAP25 SNAP91 SNCA SNCB SNCG SNRNP200 SNRNP40 SNRPA1 SNRPB SNRPD1 SNRPD2 SNRPD3 SNRPE SNRPF SNU13 SOD1 SON SORBS1 SORBS2 SPECC1 SPECC1L SPIRE1 SPOCK1 SPOCK3 SPON1 SPTAN1 SPTBN1 SPTBN2 SPTBN4 SRC SRCIN1 SREK1 SRP14 SRP9 SRRM1 SRRM2 SRRM4 SRSF1 SRSF10 SRSF11 SRSF2 SRSF3 SRSF5 SRSF6 SRSF7 SRSF9 SSB SSBP1 SSBP3 SSRP1 ST13 STIP1 STMN1 STMN2 STOML2 STRAP STT3B STX12 STX1A STX1B STX7 STXBP1 SUB1 SUCLA2 SUCLG1 SUGP2 SULF2 SUN2 SUPT16H SVIL SYN1 SYNCRIP SYNE1 SYNE2 SYNM SYT1 SYT11 SYT2 SYT4 SYT5 SYT7 TAB2 TAF2 TAF3 TAF6 TAGLN2 TAGLN3 TANC2 TAOK1 TAOK2 TARDBP TBC1D10B TBCA TBCB TCOF1 TCP1 TECR TFAM TFB1M TFPI2 TFRC TGFBR1 THBS1 THRAP3 THSD7A THYN1 TJP1 TKT TMA16 TMCC1 TMED10 TMEFF1 TMEFF2 TMEM132A TMOD1 TMOD2 TMOD3 TMPO TMSB10 TMSB4X TNFRSF21 TNIK TOMM70 TOP1 TOP2A TOP2B TPD52L2 TPI1 TPM1 TPM2 TPM3 TPM4 TPT1 TRA2A TRA2B TRAP1 TRIM2 TRIM21 TRIM23 TRIM28 TRIM3 TRIM71 TRIO TRIOBP TRMT10C TRMT61B TRPC5 TSR1 TTN TUBA1A TUBA1B TUBA1C TUBA4A TUBB TUBB2A TUBB2B TUBB3 TUBB4A TUBB4B TUBB6 TUFM TWF1 TXN U2AF1 U2AF2 U2SURP UBA1 UBAP2L UBASH3B UBE2N UBE2V1 UCHL1 UNC5C UNK UPF3B UQCRC2 UQCRQ USP27X USP5 UTP11 UTP14A VAMP2 VANGL2 VAPA VASP VAT1 VAT1L VBP1 VCP VDAC1 VDAC2 VDAC3 VGF VIM VMA21 VPS35 VPS4A VTA1 WARS1 WBP11 WDR1 WDR47 WDR77 XKR4 XPNPEP1 XPR1 XRCC5 XRCC6 YBX1 YME1L1 YTHDC1 YWHAB YWHAE YWHAG YWHAH YWHAQ YWHAZ ZC2HC1A ZC3H18 ZCCHC17 ZFHX3 ZNF512 ZNF593 ZNF706

Column: mmc10.xlsx-wk4_combined-Gene
Caption: S2 and S7, Data S5 and S6, and Tables S4, S5, S6, S7, S8, **S9**  Table S9. Interactor and non-interactor genes in the 19 individual IP and the 9 combined datasets, related to Figure 2
Genes (1610): AARS1 ABAT ABCA1 ABI1 ABI2 ABLIM1 ABLIM2 ABLIM3 ABTB3 ACAT1 ACAT2 ACIN1 ACLY ACOT7 ACOT9 ACSL3 ACSL4 ACTA1 ACTB ACTBL2 ACTC1 ACTG1 ACTL6B ACTN1 ACTN4 ACTR10 ACTR1A ACTR2 ACTR3 ACVR1B ACVR2A ADAR ADARB1 ADD1 ADD2 ADD3 ADGRL2 ADGRL3 AFAP1 AFDN AFG3L2 AGAP1 AGAP3 AGK AGTPBP1 AHCY AIM2 AKAP12 AKAP17A AKAP9 AKR1A1 AKR1C1 ALB ALCAM ALDH18A1 ALDOA ALK ALYREF AMPH ANK1 ANK2 ANK3 ANKFY1 ANKRD28 ANO2 ANXA2 AP2A1 AP2A2 AP2B1 AP2M1 AP2S1 AP3B1 AP3B2 AP3D1 AP3M1 AP3S1 AP3S2 APC2 APLP2 APMAP APOA1 APOD APP AQR ARF1 ARF3 ARF4 ARF6 ARG1 ARGLU1 ARHGAP21 ARHGAP39 ARHGDIA ARHGEF12 ARID3A ARID3B ARL14EP ARL6IP4 ARL6IP5 ARL8A ARL8B ARMCX4 ARPC1A ARPC2 ARPC3 ARPC4 ARPC5 ARPC5L ARVCF ASF1A ASTN1 ATAD3A ATAD3B ATAD5 ATAT1 ATF7IP ATIC ATL1 ATP1A2 ATP1A3 ATP1A4 ATP1B1 ATP2A2 ATP2B1 ATP2B3 ATP2B4 ATP2C1 ATP5F1A ATP5F1B ATP5F1C ATP5F1D ATP5ME ATP5MF ATP5MG ATP5PB ATP5PD ATP5PO ATP6AP1 ATP6AP2 ATP6V0A1 ATP6V0C ATP6V0D1 ATP6V1A ATP6V1B2 ATP6V1C1 ATP6V1D ATP6V1E1 ATP6V1F ATP6V1G1 ATP6V1G2 ATP6V1H ATP8A1 ATP9A ATXN10 ATXN2L AURKAIP1 AZGP1 BACC1 BAIAP2 BANF1 BASP1 BCAS2 BCKDHA BCKDHB BCL2L2 BCLAF1 BIN1 BLMH BMPR2 BPIFA1 BPIFB1 BRK1 BRSK1 BRWD3 BSCL2 BSN BTBD1 BTBD10 BTBD17 BTBD2 BTF3L4 BUD31 C11orf98 C12orf57 C19orf53 C1QBP C1QC C1orf35 C2CD2L C3 C4A CACNA1B CACNA2D1 CACNA2D2 CACNA2D3 CACNB1 CACNB2 CACNB3 CACNB4 CADM1 CALM1 CALM2 CALML3 CALML5 CALR CAMK2B CAMK2D CAMK2G CAMKV CAMSAP2 CAMSAP3 CAND1 CANX CAP1 CAPN5 CAPNS1 CAPRIN1 CAPZA1 CAPZA2 CAPZB CARM1 CARMIL2 CASK CASP14 CASP3 CAT CCDC124 CCDC6 CCDC91 CCNY CCT2 CCT3 CCT4 CCT5 CCT6A CCT7 CCT8 CD59 CD81 CDC42 CDC42BPB CDC50A CDC5L CDH2 CDK11B CDK12 CDK5RAP2 CDSN CELF5 CELF6 CENPF CENPV CEP135 CEP170 CEP68 CFL1 CFL2 CHD3 CHD4 CHD5 CHD9 CHERP CHMP1A CHMP1B CHMP2A CHMP3 CHMP4B CHMP5 CHRNA3 CHTOP CIRBP CKAP4 CKAP5 CKB CKMT1A CLASP1 CLASP2 CLIP1 CLIP2 CLIP4 CLK1 CLTA CLTB CLTC CLU CMAS CNDP2 CNKSR2 CNNM2 CNTFR CNTN1 CNTNAP1 CNTNAP5 COA4 CORO1A CORO1C CORO2A CORO2B COTL1 CP CPA4 CPNE3 CRABP1 CRACD CRBN CRIP2 CRMP1 CRNKL1 CS CSNK1G1 CSNK1G2 CSNK2A1 CSTA CTNNA1 CTNNA2 CTNNB1 CTNNBL1 CTNND1 CTNND2 CTSD CTTN CWC15 CWC25 CYC1 CYCS CYFIP2 CYLD CYTH2 DAAM1 DAPK1 DARS1 DBN1 DBT DCAF7 DCC DCD DCHS1 DCLK1 DCLK2 DCTN1 DCTN2 DCUN1D3 DCX DCXR DDAH1 DDAH2 DDB1 DDX1 DDX17 DDX18 DDX23 DDX39A DDX39B DDX3X DDX41 DDX5 DDX50 DDX56 DEFA3 DES DGKI DHX15 DHX29 DHX30 DHX9 DLAT DLD DLG4 DLG5 DLST DMTN DNAH10 DNAH5 DNAJA1 DNAJC13 DNAJC6 DNAJC9 DNER DNM1 DNM1L DNM3 DOCK7 DPY30 DPYSL2 DPYSL3 DPYSL4 DPYSL5 DRC2 DSC1 DSC3 DSG1 DSP DST DSTN DYNC1H1 DYNC1I2 DYNC1LI1 DYNLL1 DYNLL2 DYNLRB1 DYNLT1 DYRK1A DYRK1B DZIP3 ECEL1 ECH1 ECHS1 EDC4 EDIL3 EEF1A1 EEF1A2 EEF1B2 EEF1G EEF2 EFHD2 EFTUD2 EHD1 EIF1AX EIF2S1 EIF2S2 EIF2S3 EIF4A1 EIF4A2 EIF4A3 EIF5A ELAVL1 ELAVL2 ELAVL3 ELAVL4 ELOB ELOC ELOF1 EMD ENAH ENO1 ENO2 EPB41 EPB41L1 EPB41L3 EPB41L4B EPB41L5 EPHA3 EPHA4 EPHA5 EPHA7 EPHB1 EPHB2 EPN2 EPRS1 ERC1 ERC2 ERH ERLIN1 ERLIN2 ESD EVL EWSR1 FAAP100 FABP5 FAM167A FAM171A2 FAM76B FAM89B FARP1 FARSA FARSB FASN FAT1 FAU FBLL1 FBXO41 FCF1 FGF13 FILIP1L FLG FLG2 FLII FLOT1 FLOT2 FMN2 FMNL2 FMR1 FN3K FRAS1 FRG1 FRY FRYL FSCN1 FSD1 FTSJ3 FUS FXR1 FXR2 FYN FYTTD1 G3BP2 GAB2 GABARAPL2 GABBR1 GABBR2 GANAB GAP43 GAPDH GAPDHS GAREM2 GDAP1 GDAP1L1 GDI1 GDI2 GFRA1 GFRA2 GGA3 GGCT GGH GIT1 GLB1 GLIPR2 GLRX GLS GNA11 GNA13 GNAI1 GNAI2 GNAI3 GNAO1 GNAQ GNAS GNAZ GNB1 GNB2 GNG2 GNL2 GNL3 GOLGA3 GPATCH1 GPATCH8 GPC2 GPHN GPI GPRIN1 GRAMD1A GRB2 GRIP1 GRK6 GRN GRPEL1 GSK3B GSN GSTP1 GTF2B GTF2E2 GTF2I GTPBP4 GYG1 GYS1 H1-0 H1-10 H1-2 H1-3 H1-4 H1-5 H2AC18 H2AC25 H2AC4 H2AC7 H2AX H2AZ1 H2BC15 H2BC3 H3-3A H3-4 H3-7 H3C1 H3C15 H4C1 HACD3 HADHA HADHB HBA1 HBB HCN2 HCN3 HCN4 HDAC2 HECTD4 HERC2 HINT1 HIP1R HK1 HLA-A HLA-B HLA-C HMGCR HNRNPA0 HNRNPA1 HNRNPA2B1 HNRNPA3 HNRNPAB HNRNPC HNRNPD HNRNPDL HNRNPF HNRNPH1 HNRNPH2 HNRNPH3 HNRNPK HNRNPL HNRNPM HNRNPR HNRNPU HNRNPUL1 HNRNPUL2 HP HP1BP3 HPX HRAS HRG HS6ST1 HSBP1 HSD17B10 HSD17B12 HSD17B4 HSDL1 HSP90AA1 HSP90AB1 HSP90B1 HSPA12A HSPA1A HSPA4 HSPA4L HSPA5 HSPA8 HSPA9 HSPB1 HSPD1 HSPE1 HSPE1-MOB4 HSPH1 HYOU1 IARS1 ICA1L IDH1 IDH2 IGF2BP1 IGF2BP2 IGF2BP3 IGFBP5 IGLL5 IGLON5 IGSF3 IK IL1RAP ILF2 ILF3 IMMT IMPDH2 INA IPO5 IQSEC1 ISL1 ISL2 ISLR2 IST1 ITFG1 ITGB1 ITM2B ITM2C ITPR3 JAK1 JAKMIP1 JAKMIP2 JAKMIP3 JUP KALRN KARS1 KCTD10 KCTD12 KCTD16 KCTD7 KCTD8 KHDRBS1 KHDRBS2 KHDRBS3 KIAA1217 KIDINS220 KIF21B KIF2A KIF5A KIF5B KIF5C KIRREL3 KLC2 KPLCE KPNA1 KPNA3 KPNA4 KPNA6 KPNB1 KPRP KRAS KRT1 KRT10 KRT13 KRT14 KRT15 KRT16 KRT17 KRT18 KRT19 KRT2 KRT222 KRT31 KRT36 KRT4 KRT5 KRT6A KRT6B KRT6C KRT72 KRT73 KRT77 KRT78 KRT8 KRT80 KRT83 KRT84 KRT9 L1CAM LACRT LACTB LAMTOR1 LAMTOR3 LARP1 LAS1L LCN1 LDB1 LDHA LDHB LDLR LEMD2 LETM1 LIFR LIG3 LIMA1 LIN7A LIN7C LLGL1 LLPH LMNB1 LMNB2 LONP2 LRCH4 LRPPRC LRRC47 LRRC59 LRRFIP2 LSAMP LSM12 LSM2 LSM3 LSM4 LSM6 LTF LUC7L LUC7L2 LUC7L3 LY6H LYAR LYPLA2 LYZ LZTS1 MACF1 MACROH2A1 MACROH2A2 MAGOHB MAP1A MAP1B MAP1LC3A MAP1LC3B MAP1S MAP2 MAP3K4 MAP3K7 MAP4 MAP4K4 MAP6 MAP7 MAP7D1 MAPK8IP1 MAPK8IP3 MAPRE1 MAPRE2 MAPRE3 MAPT MARCKS MARCKSL1 MARK1 MARK2 MARK3 MATR3 MCCC2 MCF2L2 MCTS1 MDGA1 MDH2 MDK MECP2 MED12L METTL17 MFAP1 MGST3 MIA3 MIB1 MICOS13 MICU1 MICU3 MINAR1 MIPOL1 MOAP1 MPG MPRIP MRPL14 MRPL15 MRPL16 MRPL22 MRPL33 MRPL34 MRPL40 MRPL46 MRPL48 MRPS11 MRPS12 MRPS7 MSANTD4 MSI2 MTCH2 MTCL3 MTFR1L MTRFR MTUS2 MTX2 MVP MYCBP2 MYEF2 MYH10 MYH11 MYH14 MYH2 MYH9 MYL12A MYL12B MYL6 MYL6B MYO18A MYO1B MYO1C MYO5A MYO5B NACA NAP1L1 NAP1L4 NAPB NAT10 NAV1 NAV3 NCAM1 NCCRP1 NCKAP1 NCOA5 NCOA7 NDUFS7 NEB NEDD4L NEFH NEFL NEFM NEGR1 NEO1 NES NGFR NHSL3 NIFK NIPSNAP1 NLGN2 NME1-NME2 NMT1 NNT NOL12 NOL6 NOL9 NONO NOP16 NPEPPS NPM1 NPTN NRP1 NSD2 NSF NSG1 NSG2 NSUN4 NTM NTRK2 NUCLEOLIN NUDT16L1 NUFIP2 NUMBL NUP153 NUP88 NVL OAT OGA OGDH OLA1 ONECUT3 OPA1 OSBPL6 OSBPL8 OXCT1 P2RX3 P4HB PABPC1 PABPC1L2A PABPC4 PAFAH1B1 PAFAH1B2 PAFAH1B3 PAG1 PAICS PAK1IP1 PAK5 PALM PALM2AKAP2 PARK7 PARP1 PCBP1 PCBP2 PCDH18 PCDH8 PCDHA10 PCDHA12 PCDHA4 PCDHA7 PCDHAC1 PCDHB10 PCDHB14 PCDHB15 PCDHB2 PCDHB5 PCDHB8 PCDHGA3 PCDHGB2 PCDHGB3 PCDHGB4 PCDHGB6 PCLO PCM1 PCMT1 PCNT PDCD6IP PDE4B PDE4DIP PDHA1 PDHB PDIA3 PDIA6 PDZD11 PEBP1 PELP1 PES1 PEX5L PFDN6 PFKL PFKM PFN1 PFN2 PGAM1 PGAM2 PGAM5 PGD PGK1 PGM2L1 PHB1 PHB2 PHF5A PHF6 PHGDH PHLDB1 PICALM PIDD1 PIGR PIN1 PIP PIP4K2A PIP4K2B PIP4P1 PKM PKP1 PKP4 PLBD2 PLCB1 PLCB3 PLCB4 PLCD3 PLCXD2 PLD3 PLEC PLEKHA5 PLEKHA6 PLEKHO1 PLPPR1 PLPPR3 PLXNA1 PLXNA4 PNMA1 PNN POM121 POM121C PON1 POTEF POTEI POTEJ PPA1 PPFIA1 PPFIA2 PPFIA3 PPFIBP1 PPIA PPIB PPIG PPIP5K1 PPP1CA PPP1CB PPP1CC PPP1R12A PPP1R18 PPP1R7 PPP1R9A PPP1R9B PPP2CA PPP2CB PPP2R1A PPP2R2A PPP2R5C PPP2R5E PPP4R1 PPP6R2 PQBP1 PRCC PRDX1 PRDX2 PRDX3 PRDX5 PRDX6 PRICKLE2 PRKACA PRKACB PRKAR1A PRKAR2A PRKAR2B PRKDC PRKG2 PRKRA PRMT1 PRMT5 PRP4K PRPF19 PRPF3 PRPF31 PRPF4 PRPF40A PRPF6 PRPF8 PRPH PRPS1 PRRC2A PRSS1 PSAP PSD PSD2 PSIP1 PSMA2 PSMA6 PSMA7 PSMB5 PSMC3 PSMC4 PSMC5 PSMD12 PSMD13 PSMD2 PSMD3 PSMD4 PSMD7 PTBP1 PTBP2 PTBP3 PTDSS1 PTGES3 PTK7 PTN PTPN1 PTPRA PTPRD PTPRF PTPRG PTPRO PTPRS PUF60 PUM1 PYGB PYGM RAB10 RAB11B RAB11FIP2 RAB13 RAB14 RAB18 RAB1A RAB2A RAB35 RAB3A RAB3B RAB3C RAB4A RAB4B RAB5B RAB5C RAB6A RAB6B RAB6C RAB7A RAB8A RABL6 RAC1 RAD23A RAI14 RALA RALY RAN RANBP6 RAP1A RAP1B RAP1GDS1 RAP2C RAPGEF4 RASAL2 RBBP6 RBBP7 RBFA RBFOX2 RBIS RBM14 RBM17 RBM22 RBM25 RBM27 RBM39 RBM45 RBMS1 RBMX RBMXL1 RBP1 RCN1 RCN2 RDX REEP1 REEP4 REPS1 RFTN1 RHOA RHOB RHOC RHOG RHOQ RIMS2 RIMS3 RIMS4 RNPS1 RO60 ROBO1 ROBO2 RP9 RPA1 RPA2 RPL10 RPL10A RPL11 RPL12 RPL13 RPL13A RPL14 RPL15 RPL17 RPL18 RPL18A RPL19 RPL21 RPL22 RPL23 RPL23A RPL24 RPL26 RPL26L1 RPL27 RPL27A RPL28 RPL29 RPL3 RPL30 RPL31 RPL32 RPL34 RPL35 RPL35A RPL36 RPL36A RPL36AL RPL37A RPL38 RPL39 RPL3L RPL4 RPL5 RPL6 RPL7 RPL7A RPL7L1 RPL8 RPL9 RPLP0 RPLP1 RPLP2 RPN1 RPS10 RPS11 RPS12 RPS13 RPS14 RPS15 RPS15A RPS16 RPS17 RPS18 RPS19 RPS2 RPS20 RPS23 RPS24 RPS25 RPS26 RPS27 RPS27A RPS27L RPS28 RPS29 RPS3 RPS3A RPS4X RPS4Y1 RPS5 RPS6 RPS7 RPS8 RPS9 RPSA RPSA2 RRP12 RSBN1 RSPO2 RTCB RTN1 RTN3 RTN4 RTRAF RUFY3 RUVBL1 RUVBL2 S100A11 S100A7 S100A8 S100A9 SAFB SAFB2 SAMD1 SARM1 SART1 SBSN SCAF1 SCAI SCCPDH SCN3A SCN5A SCN9A SCRN1 SCYL2 SDCBP SEC13 SEC16A SEC23A SEC24C SEC31A SEC63 SELENOH SEMA4C SEMG2 SENP3 SEPTIN11 SEPTIN3 SEPTIN5 SEPTIN7 SERPINB12 SET SETDB1 SETSIP SF3A1 SF3A2 SF3A3 SF3B1 SF3B2 SF3B3 SF3B4 SF3B6 SFPQ SFRP1 SFSWAP SFXN1 SFXN3 SGPL1 SH3BGRL2 SHTN1 SIPA1L2 SKP1 SLC25A1 SLC25A11 SLC25A12 SLC25A13 SLC25A22 SLC25A3 SLC25A4 SLC25A5 SLC25A6 SLC2A1 SLC2A14 SLC43A2 SLC4A10 SLC4A4 SLC4A7 SLC4A8 SLC9A6 SLC9A7 SLIT1 SLIT2 SLPI SLX9 SMARCA5 SMC3 SMNDC1 SMOC2 SMU1 SNAP25 SNAP91 SNCA SNCG SNPH SNRNP200 SNRNP40 SNRPA1 SNRPB SNRPB2 SNRPD1 SNRPD2 SNRPD3 SNRPE SNU13 SNW1 SOD1 SON SORBS1 SORBS2 SOS1 SPATA2 SPATA31H1 SPECC1L SPRY4 SPTAN1 SPTBN1 SPTBN2 SPTBN4 SPTBN5 SRC SRCIN1 SREK1 SRP14 SRP9 SRPK2 SRRM1 SRRM2 SRRM4 SRRT SRSF1 SRSF10 SRSF11 SRSF3 SRSF7 SRSF9 SSBP1 SSBP3 SSBP4 ST13 STAU1 STAU2 STIP1 STMN1 STMN2 STOM STOML2 STRAP STRBP STT3B STX12 STX1A STX1B STX7 STXBP1 SUB1 SUCLA2 SUCLG1 SUGP2 SUN2 SV2A SVIL SYN1 SYN2 SYNCRIP SYNE1 SYNE2 SYNM SYP SYT1 SYT11 SYT2 SYT4 SYT5 SYT7 TAB1 TAB2 TAC1 TAF15 TAF2 TAGLN2 TAGLN3 TANC2 TARDBP TBC1D10B TBC1D24 TBCB TCOF1 TCP1 TENM1 TEX10 TEX15 TF TFAM TFE3 TFG TFRC TGFBI TGM3 THBS1 THOC2 THOC3 THOC5 THRAP3 THSD7A THY1 THYN1 TKT TLR7 TMA16 TMCC1 TMCC2 TMCC3 TMED9 TMEFF1 TMEM132A TMOD1 TMOD2 TMOD3 TMPO TMSB10 TMSB4X TNFRSF10B TNIK TOMM70 TOP1 TOP2B TP53BP1 TPI1 TPM1 TPM2 TPM3 TPM4 TPT1 TRA2A TRA2B TRAF3 TRAF7 TRIM2 TRIM21 TRIM3 TRIM46 TRIM71 TRIO TRIOBP TRMT10C TRMT61B TSC1 TSC2 TSG101 TSLIG3A TSR1 TTN TTR TUBA1A TUBA1B TUBA4A TUBAL3 TUBB TUBB1 TUBB2A TUBB2B TUBB3 TUBB4A TUBB4B TUBB6 TUBG1 TUFM TWF1 TXN U2SURP UBA1 UBASH3B UBE2N UBQLN2 UCHL1 UNC13A UNC13B UNC5C UNK UPF1 UPF2 UPF3B UQCRC2 USP27X USP5 UTP3 VAMP2 VANGL2 VAPA VASP VAT1 VAT1L VCP VDAC1 VDAC2 VDAC3 VGF VIM VPS35 VPS4A VPS4B VTA1 WASF1 WASF3 WBP11 WDR1 WDR11 WDR18 WDR37 WDR47 WDR77 WWC3 XPR1 XRCC1 XRCC5 XRCC6 YBX1 YBX3 YES1 YLPM1 YME1L1 YTHDC1 YWHAB YWHAE YWHAG YWHAH YWHAQ YWHAZ ZBTB10 ZC2HC1A ZCCHC17 ZCCHC3 ZFHX3 ZFR ZNF189 ZNF300 ZNF326 ZNF593 ZNF787
